Paper: PMC13753998
Source: Rummagene, which extracts columns of genes from supplementary tables. Genes are given as human symbols even where the study used another organism, and not in the table's order.

Column: sciadv.aek8053_sm.pdf-0-Target_gene
Genes (17): CD163 HK2 IFIT3 IL6R IL6ST IRF1 ISG15 NAMPT OAS1 S100A9 SLC2A3 SOCS3 STAT1 STAT2 STAT3 TBP TREM2
